Paper: PMC5008986
Source: Rummagene, which extracts columns of genes from supplementary tables. Genes are given as human symbols even where the study used another organism, and not in the table's order.

Column: NIHMS794595-supplement-1.docx-1-Gene
Caption: difference of SLAQ score between groups throughout the follow-up period after controlling for covariates (**Supplementary Table 1**)
Genes (27): BANK1, STAT4, RASGRP3, LYST, ITGAM, TYK2, HLA-DRA, CCL21, IFIH1, IKZF1, ATG5, TNFSF4, NMNAT2, TNFAIP3, FCGR2A, IL12RB2, CLEC16A, ETS1, SLC15A4, DDX6, JAZF1, IL12B, IRF5, SH2B3, TNIP1, HIP1, PTPN22
